Paper: PMC8282631
Source: Rummagene, which extracts columns of genes from supplementary tables. Genes are given as human symbols even where the study used another organism, and not in the table's order.

Column: v1.xml-Table_4-Gene
Genes (12): ADAMTS14, BMP4, CASP8, COL5A1, COL5A3, FBN2, FCRL3, FGF10, NOS2, NOS3, TIMP2, TNC
